Paper: PMC4931595
Gene lists read by software from the paper's tables and supplementary files (Rummagene). Names were converted to human gene symbols, whatever the organism studied; row order is not kept.

Column: ctg201634a.nxml--Unnamed_8
Caption: In total, we found that 110 unique genes were influenced by IBD risk loci (**Table 2**)  Intersection of blood and intestine eQTLs with GWAS hitsGene(s)(Intergenic)ADCY3BCL9LC11orf30CARD9CCDC101CD244CD40CD6CISD1CPSF3LCTD-2260A17.2CTSWCUL2CXCL5DAPDNMT3BDUSP16ERAP2FADS1, MIR1908FADS2FIBPFOSL2GSDMBHDAC7IPMKIRF1ITLN1KIF11LNPEPMAPRE1NDFIP1NOD2PLAUPNKDPRKCBPTPN2RIT1RNASET2SLC22A5SMSSNX32THADATM9SF4TNFSF15TSPAN14UBAC2UBE2L3ZFP36L1ZGPATZNF300P1ZNF831PPIFTUFMAPEHCHP1DLDFAM213BGNA12GNG8HLA-AHLA-H, HLA-G, HLA-JHOTTIPHOXA13IRF5LAMB1LOC100133445, LOC115110MMEL1OIP5-AS1ORMDL3PTGIRRP4-614O4.12SEPHS2SLC26A3STMN3TNPO3ZFP90ZNRD1-AS1AIF1CCDC88BCCHCR1CPEB4CREMFDPSGBA, GBAP1GBAP1HCG27HLA-BHLA-CHLA-DQA1, LOC100507718, LOC100509457HLA-DQB1HLA-DQB1, LOC100293977IFNAR1IFNGR2LEMD2LST1PLCL1PPP5CRSBN1SBSPONSKAP2STAT3TCF19TMEM50BZNF300
Genes (90): ADCY3, AIF1, APEH, BCL9L, CARD9, CCDC88B, CCHCR1, CD244, CD40, CD6, CHP1, CISD1, CPEB4, CREM, CTSW, CUL2, CXCL5, DAP, DLD, DNMT3B, DUSP16, EMSY, ERAP2, FADS2, FDPS, FIBP, FOSL2, GNA12, GNG8, GSDMB, HDAC7, HLA-A, HLA-B, HLA-C, HLA-DQB1, HOXA13, IFNAR1, IFNGR2, INTS11, IPMK, IRF1, IRF5, ITLN1, KIF11, LAMB1, LEMD2, LNPEP, LST1, MAPRE1, MMEL1, NDFIP1, NOD2, ORMDL3, PLAU, PLCL1, PNKD, PPIF, PPP5C, PRKCB, PRXL2B, PTGIR, PTPN2, RIT1, RNASET2, RSBN1, SBSPON, SEPHS2, SGF29, SKAP2, SLC22A5, SLC26A3, SMS, SNX32, STAT3, STMN3, TCF19, THADA, TM9SF4, TMEM50B, TNFSF15, TNPO3, TSPAN14, TUFM, UBAC2, UBE2L3, ZFP36L1, ZFP90, ZGPAT, ZNF300, ZNF831
